Source: Rummagene, which extracts columns of genes from supplementary tables. Genes are given as human symbols even where the study used another organism, and not in the table's order.

Genes (6): ALDH4A1, G6PD, HMGCR, MMP12, PGD, PYCR1
Column: 12918_2014_137_MOESM6_ESM.xlsx-flux_changed_over_1_0e-6-Unnamed_6

Paper: PMC4301621
